Paper: PMC11017063
Gene lists read by software from the paper's tables and supplementary files (Rummagene). Names were converted to human gene symbols, whatever the organism studied; row order is not kept.

Column: main.nxml-Table_1-Genes_name
Genes (5): SLC5A1, TJP1, AQP2, AQP3, AQP10
